Source: Rummagene, which extracts columns of genes from supplementary tables. Genes are given as human symbols even where the study used another organism, and not in the table's order.

Genes (9): PDK4, PNPLA2, RPS17, AQP2, AQP1, AQP3, LPL, CPT1A, PCK1
Column: jpsa-63-2026004.nxml-Table_1-Gene

Paper: PMC12803757
